Paper: PMC10344867
Source: Rummagene, which extracts columns of genes from supplementary tables. Genes are given as human symbols even where the study used another organism, and not in the table's order.

Column: 41467_2023_39404_MOESM4_ESM.xlsx-Sheet1-Gene_name
Caption: Individual gRNAs were cloned into lentiCRISPR v**2**  Supplementary Data 2
Genes (5): LAMP1 LIPA MCOLN1 PNPLA2 SYT7
